Gene lists read by software from the paper's tables and supplementary files (Rummagene). Names were converted to human gene symbols, whatever the organism studied; row order is not kept.

Genes (5): CLIC1 C6orf47 BAG6 GPANK1 PRB3
Column: IJMICRO2025-5576260.nxml-Table_1-Group

Paper: PMC12033064
